Paper: PMC9286850
Source: Rummagene, which extracts columns of genes from supplementary tables. Genes are given as human symbols even where the study used another organism, and not in the table's order.

Column: ADB-27-0-s001.docx-0-Expt_1; ADB-27-0-s001.docx-2-AcbC
Caption: expression data including control values are reported as % change from control in Tables **S1**  Data S1.Supporting information  Click here for additional data file
Genes (5): IRF3 IRF7 TLR7 TLR3 TICAM1
